Paper: PMC9410804
Source: Rummagene, which extracts columns of genes from supplementary tables. Genes are given as human symbols even where the study used another organism, and not in the table's order.

Column: 9584507.f1.docx-0-Gene_symbol
Caption: Table S1: list of significant DEGs in the gene expression dataset GEO20151. Table S2: 886 annotated candidate gastric cancer human genes identified in the CGGD database. Table S3: functional enrichment analysis results from “G:profiler.”  Click here for additional data file
Genes (459): ACSL1, ACTN1, ADGRE1, ADM, AFTPH, AGPAT2, AIDA, AKT3, AMPD3, ANKRD12, ANXA11, APOBEC3C, APOBR, ARAP1, ARFIP1, ARGLU1, ARHGEF40, ARL4A, ARMCX3, ATF4, ATP13A3, ATP5F1E, ATP5MG, ATP5MJ, ATP5PF, ATP6V0C, B3GALT2, B4GALT5, BAZ1A, BCAN, BCAP29, BCAS2, BID, BMPR2, BRD2, BTG1, BTG2, BTNL8, C21orf91, C6orf62, CA4, CACNG1, CAMKK2, CANX, CARS1, CASP4, CAST, CAV1, CCL20, CCNL1, CCRL2, CD44, CD48, CD58, CD82, CD83, CD93, CDC42, CDC42EP2, CDC42EP3, CEACAM3, CEBPD, CEP104, CEP63, CFAP20, CFLAR, CHMP2B, CHMP5, CHST7, CKAP4, CKLF, CKS2, COPE, COX5B, COX6A1, COX6B1, CPD, CPPED1, CRY1, CSF1, CSK, CTSS, CXCL1, CXCL2, CXCL3, CXCR1, CXCR4, CXCR6, CXXC4, CYBB, CYLD, DDIT4, DDX3Y, DECR2, DENND5A, DICER1, DNAJA1, DNAJB1, DNAJB9, DNAJC9, DSE, DUSP1, DUSP3, DUSP6, DYNC1LI2, DYNLL1, DYNLT1, EFCAB14, EFHD2, EGLN1, EGR1, EGR3, EHD1, EIF1, EIF1AY, EIF4A3, ENOSF1, EPM2AIP1, ERH, ESRRA, EVI5, F2RL1, FAF2, FAS, FBXO42, FCAR, FCF1, FCGRT, FFAR2, FGR, FHOD1, FLOT1, FOS, FOSB, FOSL2, FPR2, FUT4, FYN, G3BP2, GALR2, GBP1, GCH1, GGCX, GK, GLUL, GMFG, GNB1, GNPDA1, GRIK5, GRK4, GSAP, H1-6, H2AC17, H2AC6, H2AC8, H2AZ1, H2BC12L, H2BC3, H2BC5, H3C8, HAX1, HBB, HCK, HDGF, HDLBP, HES1, HILPDA, HIVEP1, HIVEP2, HLA-B, HLA-DRB4, HMGB1, HMGB2, HMGN1, HMGN4, HMOX1, HNMT, HNRNPA3, HPS5, HSP90AA1, HSP90AB1, HSPA6, HSPA9, HSPE1, HSPH1, IBTK, ICAM2, ID2, IDS, IER2, IFIH1, IFNGR2, IGSF6, IL10RA, IL16, IL1B, IL1RN, IL23A, INSIG1, IRGQ, IRS2, ISG15, ITGA1, IVNS1ABP, JMJD6, JOSD1, JUN, JUNB, KAT5, KCNH2, KDM4B, KLF10, KLF2, KLF6, KLHL21, KLHL41, KRT23, LCP1, LGALS3, LIF, LIMK2, LIPT1, LSM7, LTB, LY96, LYN, MAFF, MAFG, MAP3K11, MAP4K5, MAPK6, MARCKS, MAU2, MCL1, MCM5, MED16, MFSD12, MGLL, MID1IP1, MLH1, MOAP1, MOB1A, MRM3, MS4A2, MSL1, MT1F, MT1G, MT1H, MT1X, MT2A, MYL12A, N4BP1, NAB1, NADK, NBN, NCOR2, NDUFA1, NDUFA6, NDUFB1, NEDD9, NEU1, NFIB, NFKB1, NFKB2, NFKBIE, NINJ1, NPDC1, NR4A1, NR4A2, NR4A3, NRIP3, NSFL1C, NUP98, OAZ2, ODC1, OLFM4, OPHN1, OPTN, ORM1, OSM, P2RY2, P4HB, PAM, PBX1, PCM1, PDE4B, PDE4D, PDE6D, PDLIM4, PFKFB3, PHACTR1, PHLDA2, PI3, PIK3R5, PIWIL2, PKN2, PLAGL2, PLAT, PLAU, PLEKHB2, PLEKHF2, PLEKHO1, PLIN2, PLOD2, PLPP3, PLXNC1, PMEL, PMPCB, PNO1, POLR1E, POSTN, PPP1CA, PPP1CB, PPP1R14B, PPP1R15A, PRDM1, PREPL, PRIM2, PRKAR1A, PRKCD, PRSS2, PSEN1, PSMA7, PTAFR, PTGER4, PTP4A1, PTP4A2, PTPRE, PYCARD, RAB11FIP1, RAB5A, RABGAP1L, RAC1, RAD21, RAD9A, RANBP3, RELA, RELB, RFX5, RHOB, RHOG, RHOQ, RNASE1, RNASE6, RNF19B, RRAGC, RRM2, RSRP1, RUFY2, RYBP, S100A8, SASH3, SAT1, SCML1, SCN9A, SEPHS2, SERPINB1, SERPINB13, SERPINB9, SETD5, SH2B3, SH3BP2, SH3GLB1, SHB, SI, SIDT2, SIK3, SLA, SLC11A2, SLC16A5, SLC19A1, SLC19A2, SLC20A1, SLC25A13, SLC25A22, SLC2A3, SLC30A4, SLC30A6, SLC31A2, SLC3A2, SMAD3, SMARCE1, SNAPC1, SNN, SPAG9, SPI1, SQOR, SREBF1, STK17B, SYNJ2, SYNPO2L, TANK, TAPBP, TBC1D2B, TCEAL4, TCIM, TESK2, TFG, TG, TGIF1, TGM4, THEMIS2, TIMP1, TIPARP, TLR2, TLR4, TM9SF2, TNF, TNFAIP2, TNFAIP6, TNFAIP8, TNFRSF10B, TNFSF10, TNIP1, TNK2, TNPO3, TOM1, TRAF1, TRAF3, TRIB1, TRMT112, TRMT5, TST, TTLL4, TUBA1A, TUBA1B, TUBA1C, TUBA4A, TUBGCP3, TUT4, TXNRD1, UBAP2L, UBE2H, UBR4, UPB1, UQCR10, UQCR11, UQCRB, UQCRFS1, USP20, VAMP2, VEGFA, VGF, VILL, VOPP1, WDR1, WNK1, WNT7B, XPO1, YEATS2, YWHAE, ZDHHC18, ZFP36, ZFP36L2, ZNF407, ZNF493, ZNF667, ZNF79, ZSCAN31

Column: DM2022-9584507.nxml--Gene_ID
Caption: which showed 36 link genes (Figure 1). The 36 link genes are listed in **Table 3**  36 link genes shared by F. nucleatum-stimulated DEGs in neutrophils and gastric cancer candidate genesDNAJB1EHD1IER2SMARCE1GRIK1-AS2///BACH1RAB5ARYBPP4HBUQCR11HSPE1ATP5JRRAGCARFIP1B3GALT2UBE2HGNB1SETD5GALR2TNPO3TM9SF2UBR4CANXWNK1BMPR2DICER1ARGLU1MOAP1AFTPHGARSRABGAP1LSHBPBX1PCM1GMFGTRAF3LYN
Genes (34): AFTPH, ARFIP1, ARGLU1, ATP5PF, B3GALT2, BMPR2, CANX, DICER1, DNAJB1, EHD1, GALR2, GMFG, GNB1, HSPE1, IER2, LYN, MOAP1, P4HB, PBX1, PCM1, RAB5A, RABGAP1L, RRAGC, RYBP, SETD5, SHB, SMARCE1, TM9SF2, TNPO3, TRAF3, UBE2H, UBR4, UQCR11, WNK1
